Paper: PMC8358023
Source: Rummagene, which extracts columns of genes from supplementary tables. Genes are given as human symbols even where the study used another organism, and not in the table's order.

Column: 41598_2021_95345_MOESM4_ESM.xlsx-Suppl_Table_3-Gene
Caption: Supplementary Table 3
Genes (13): PTEN, MET, ERBB2, EGFR, NRAS, ERBB3, BRAF, PDGFRB, MAP2K1, APC, KRAS, PIK3CA, TP53

Column: 41598_2021_95345_MOESM5_ESM.xlsx-Suppl_Table_4-Unnamed_7
Caption: Supplementary Table 4
Genes (12): EGFR, KRAS, MAP2K1, PTEN, BRAF, APC, PIK3CA, MET, PDGFRB, TP53, ERBB3, ERBB2

Column: 41598_2021_95345_MOESM6_ESM.xlsx-Suppl_Table_5-Gene
Caption: Supplementary Table 5
Genes (13): PTEN, ERBB3, MAP2K1, PDGFRB, ERBB2, EGFR, TP53, PIK3CA, KRAS, HRAS, NRAS, APC, MET

Column: 41598_2021_Article_95345.nxml--Gene
Caption: The 5**4**  List of candidate resistance mutations arisen during anti-EGFR treatment. The variants were previously known for pathogenic or likely pathogenic mutations by ClinVar databaseKRASMAP2K1TP53APCPTEN
Genes (5): PTEN, KRAS, APC, MAP2K1, TP53
